Paper: PMC12494821
Source: Rummagene, which extracts columns of genes from supplementary tables. Genes are given as human symbols even where the study used another organism, and not in the table's order.

Column: mmc1.pdf-9-Gene_ID; mmc1.pdf-9-Gene_Symbol; mmc3.pdf-20-Gene_ID; mmc3.pdf-20-Gene_Symbol
Genes (8): ANKRD46, BTBD2, GAL3ST4, NFKBID, PNPLA6, RBM6, SYTL2, ZFR2

Column: mmc1.pdf-10-Unnamed_0; mmc3.pdf-21-Unnamed_0
Genes (10): CACNA1G, CUL1, GRIA3, GRIN2A, HERC1, RB1CC1, SETD1A, SP4, TRIO, XPO7
